Source: Rummagene, which extracts columns of genes from supplementary tables. Genes are given as human symbols even where the study used another organism, and not in the table's order.

Genes (1960): GNA13, UFC1, ALB, DNAJC11, RABGGTB, ABCB8, ANAPC5, ADCY2, ORC4, ANXA8, PSTPIP2, PCBP2, FUCA1, TACC1, DNAJC9, EIF3A, URB2, CAPN7, ITM2B, DNAAF5, MTHFD2, CAV1, DHX32, HAUS2, CLCN6, NDUFAF3, ATP2A1, MRPL43, CEP44, DCTN4, NDUFB7, CAPG, NSUN2, CXCL12, DCAF13, DPP3, IVNS1ABP, AGRN, ALS2, TUBB, PSMA2, CD109, SCN2A, CHMP2A, PBK, CDK5R2, PPIL6, PGAM5, CIT, AUH, HSD17B10, TSEN54, MBOAT7, RAD51AP1, UMPS, SQSTM1, BCAS2, MMP14, RAB14, EEF1A1, MRPL52, KLHL18, GPRC5A, FDPS, HEMK2, PRKD1, VTI1B, SOD1, TMEM126A, TIMM23, FN1, EMD, ZCCHC8, ASPH, LSG1, JMJD6, RRM1, GRIA1, PDHX, CDIPT, NKTR, MRPS35, QDPR, HNRNPM, CACNA2D1, KIF3B, DVL1, DCTN6, TCOF1, SNX19, CAD, NUMA1, MACF1, SNX27, MRPL44, PPP5C, AP1B1, ECHS1, HMOX2, TIMM44, PPIL3, VPS29, IFT25, LNPEP, EIF2S3, MDH2, MCL1, ITPA, EXTL3, TSPAN6, GPRC5B, FLNA, DIRAS2, EEF2K, CREB1, SSNA1, TRAM1, ANKRD52, MBD1, DSTN, CCN1, OASL, THOC2, ID3, RPA3, DIAPH1, MED13, PEX3, KTI12, ABCB7, ACY1, VLDLR, TBC1D10A, DHRS1, PAXBP1, GM2A, CLTC, F2, SP3, F5, CALR, INO80E, IMP4, RPP14, COPG1, GPCPD1, SVIL, GNG2, ARHGAP5, PTPRK, SMS, APEH, ATG3, NRBP1, NDUFAB1, BRD4, MRPS28, NUDT2, GCLC, ACACA, GNG4, HPS3, RAB1A, SAP18, RNF114, EEF2, GRHPR, MRPL39, CPQ, TGFB1, COX15, INTS9, MUL1, B3GALT6, SDCBP, NFKB2, EML3, HDAC6, HADHB, PLS3, ECH1, CAMK2B, NCAPD3, RIN1, FANCI, PTGES3, TONSL, CHAF1A, MRPL54, B2M, SH2D4A, BCL10, MYL9, PSME1, TBK1, TIPIN, MAX, PEDS1, ARHGEF1, RSF1, MCM6, HUS1, DCTN1, CASP3, AP2S1, PITX2, MAPK7, STAT5B, GART, EIF2AK4, CKS1B, HMOX1, RAB24, PICALM, LAMB1, GABPB1, EIF3H, COASY, APAF1, CCT4, ADAM9, IGHMBP2, RIOK2, DPP9, PSMB5, CBL, GSK3A, EHD2, OTUB1, DDX21, YTHDC1, TRIM56, MLH1, CLASRP, LGMN, MTHFD1L, STAM, USP34, INTS7, TTLL12, VMP1, PDE6D, AKAP13, EVPL, PPIF, DNAJC7, EIF2B2, ANAPC13, UBE2Q1, EIF2AK2, PWP1, IFIT1, ING3, FBXO30, TSEN34, YES1, EIF3G, KLC1, SPTB, FN3KRP, PSMA1, PKLR, PCYT1A, CDK7, NFKB1, FOSL1, S100A10, IRAK1, DAXX, HSF1, MYL6, CDK13, RECQL, ARHGEF18, NRAS, ATRX, PTH2, AKR1C3, CNDP2, CSTF1, SIX4, DPP8, AFF4, INCENP, FKBP8, HSBP1, TNS1, SPART, ACLY, NUP37, VPS41, LEO1, PIGG, APLP2, ORC2, DENND3, CCDC102A, ALG2, RNASEH2B, GNG5, RRP1, SCAMP1, GAK, MYBPC3, EIF2B3, SSR1, ATR, MSL3, NDUFS8, DSN1, GNPAT, APOB, SRSF11, MUTYH, CAVIN1, UTP20, SPAST, LAP3, AKT1, DNM1, SPG7, SLC26A11, GNAS, SMC4, SRPK1, SLC1A5, STIM1, FGD1, BET1, FARP1, VAPA, XRCC4, EI24, EHD1, CORO7, DDB1, DIS3L2, ARL15, SCPEP1, ZWINT, AK9, PEX19, THOC1, ARPC5, DAB2, MRTO4, CGAS, KPNA2, IFT46, GOT1, RNH1, RAN, MRE11, STAT1, EIF2B5, HLCS, RALB, PRSS23, RAB42, GNAQ, WBP1, DNAJC5, MPZ, USP48, PSMB1, HSPA13, MRPL51, TRIP6, LSM2, UAP1, RANGAP1, PFDN2, TOP1, MSN, KLF4, TSPYL1, ZCCHC9, HNRNPK, ATF6, ARF4, HDAC3, THBS1, RBL1, PDE4DIP, EIF2D, CEP55, TTF2, HMGB2, FBXO22, SNX16, ATRIP, MFN2, NACC2, ARHGAP10, PPP1R3A, DUS3L, UBE4A, ISG15, TOE1, ARID4B, TACO1, FAHD1, FKBP11, CFL1, INTS4, PDP1, DNAJB6, MSH2, MINK1, CLN5, PON1, U2AF2, LEMD3, HERC2, NPEPPS, RAB3GAP1, NOM1, TRAF2, ORC3, BRMS1, NCAPH2, MT-ND1, PSMD9, CDCA2, THOC5, TPM1, SPTA1, ABCA1, ARPC4, LYPLA2, NFIC, STX18, RAB13, SI, TPM3, ITSN1, NCSTN, GPKOW, GEMIN5, DNPEP, PPIA, MBP, DHX35, ACP1, TOMM20, SYNM, RECQL5, NFYA, DPH5, NBAS, RAB3A, ABL1, HPS6, MT-ND5, UTP18, DCAF11, CYCS, TOP3A, CTR9, THOP1, CCNA2, NPC1, CHMP7, EIF5, MED29, ITPR2, RALA, ROCK1, RNF149, SLC16A3, MEAF6, TTL, GNB2, KLHL36, RAB3GAP2, TFPI, MRGBP, PRPF38B, HBB, GNG12, AUP1, SWAP70, USP19, DES, SRXN1, COG2, SGF29, HAUS1, LUC7L2, OXCT1, CEP97, MED27, MED28, HAUS4, APH1A, THOC3, CTSC, MED19, PDPR, TAF12, KCNAB2, USP3, EIF2A, EED, INTS2, DSG3, DECR2, ABI2, PSMB3, RB1CC1, COX5B, RAB11B, PAIP1, LPP, FNTA, PLOD2, RACK1, TAF10, RNPS1, YKT6, NDUFAF4, PTTG1, LBR, ALKBH2, RTEL1, HTT, SF3B6, ELOVL2, MATR3, CCN2, S100A7, MX1, GOLGA4, PTPN11, CST3, TSR1, TFB1M, G3BP1, NDUFB8, RAB2A, ZNF326, KRT1, DHX30, HSPBP1, CAMKK2, MED9, DIS3L, B3GNT5, HTATSF1, IFT122, KIF3A, PI4KA, PTPRE, SREK1, SUGP1, AFP, NTAN1, LSM3, PIGK, SP1, SMC2, PSME4, USP1, PIKFYVE, NUP88, GPAA1, CD2AP, CRTAP, RAB6C, BCLAF1, MMUT, PDIA5, MED16, IRF3, ABHD12, POFUT4, TMF1, NNMT, COXFA4, DNAJB2, BLOC1S1, GGH, ALG1, CYP2W1, ANP32B, CDAN1, ARAP1, GAA, CEP78, PKD2, SND1, CDK9, COX5A, ALKBH4, IGF2BP3, ING5, USP15, NPEPL1, FAM234A, ADO, RAB1B, THOC7, RFXAP, ELP2, TIGAR, ZMPSTE24, ALDH9A1, CTSZ, GABPA, SYF2, CHST14, MED12, RNASEH2A, SRSF7, PARD3, MELK, SEC24B, DNM1L, NDUFA3, NDUFAF2, EIF3B, TRIM44, CENPK, IST1, LARP1, RDX, RAB10, TRIO, PHAX, SCARB1, FUBP1, MRPL42, SNRNP70, MFAP1, SNAP29, RRP36, TMX3, HNRNPU, GPHN, COX17, TIMP1, RAD18, EIF4G1, CROCC, NDUFAF7, CEBPB, NF2, HDAC7, NDUFA10, CLN6, UBE2O, ARSB, SENP6, CDC42, TBC1D2B, HS2ST1, EEF1G, PPME1, WASF1, PLAU, BAG5, STIP1, RBBP6, RAB43, PRKCA, AP5B1, PPIL4, JUN, PCNA, FAM32A, RRP8, B3GLCT, TRAPPC13, RIOX1, CENPQ, RBM7, SNX21, PALM2AKAP2, ORC5, RNMT, SPG11, YWHAE, MRPS30, ISY1, HIBCH, CASP6, PPWD1, CDK6, HOOK3, RDH11, OS9, DDX17, TRIM14, MDP1, RECQL4, C9, POR, PGM2, ECPAS, PRDX3, BMS1, MGAT1, PUF60, PDXP, GPC1, NEIL1, ACAA1, GOLGA1, HNRNPR, NDUFV1, MYO5A, CPS1, LSM6, HYOU1, RBM26, LARP7, TRAF6, GCC1, DCTPP1, DAPK1, CDK4, CHD1L, GALNS, DPCD, CDC45, EIF4EBP1, ABCF3, IFT80, DEPTOR, MED17, PAK4, VTN, COX7A1, NXN, TARBP2, CLU, SUPT7L, CD44, SNAP23, MT-CO2, TGS1, DNAJC10, NIP7, CPT1A, ACAA2, GPC6, PODXL, PTCD1, RAPGEF5, U2AF1, ASCC2, PRKCD, PRPF31, MCU, MARCHF5, NUP43, PNN, CDK5, MRPL46, BORCS7, HDGF, RALBP1, LYN, FADD, SLC16A1, PTPRA, BAD, SRPK2, MBD2, FBXO7, A2M, LTF, GPD1, EDF1, DSP, GOLGB1, NTPCR, RAB3B, MRPS26, ABCB6, PPP1R14B, AURKB, ILF2, U2SURP, STMN1, FOXO3, GATA6, CUL3, IFT20, FN3K, BAG2, STX8, AKAP12, GNA12, BLOC1S3, GDE1, HNRNPA2B1, VAV1, STAT2, INTS5, UBLCP1, HSPB1, NQO1, CENPB, UCHL1, ATXN10, ANKIB1, PSME3, L2HGDH, ARFGAP1, PDCD4, S100A9, DNA2, RRBP1, FABP5, GTPBP4, EIF3D, KRT2, VASP, TAF6, DNAJC13, BASP1, MARK1, GCC2, MRPS23, RPF1, CERT1, ISG20L2, TFCP2, ARIH2, HCCS, PMS2, PPP2R3A, DNAJC1, RBM3, C3, ANKRD28, NCK1, WASHC3, PCGF5, TAF5, CBR1, FDFT1, CCNT1, IGF2, MED6, VAMP7, CIITA, CNP, CTDSPL2, DSG1, MRPL53, LRPPRC, MARCKS, DCAF8, ECHDC1, PSMA4, SRPRA, PFKFB4, KIFC1, RBBP7, NFKBIB, NDUFA9, DPH2, EIF6, STAT3, HACL2, GCLM, SSR3, TF, TMED1, ARHGEF10, CNOT10, APOC3, STX4, TOMM40, PEX14, SF1, PTDSS1, RAB12, FBXL18, FOXRED1, VDAC3, PIN4, BAG4, GNB1, ATP13A1, GNA11, TXNDC12, RTN3, FASTKD2, ERF, NDUFA6, SLC37A4, RPH3AL, POLR1F, DNAJC3, ABCC4, PI4KB, CDK2, PIAS1, SCML2, NEU1, TAF9, B4GALT1, DHRS3, ISG20, POLDIP2, SPCS1, FRG1, MICALL1, TACC2, RAB32, STYX, ANP32E, NMD3, TSEN15, TBCA, BRD8, VAMP2, RAB11A, ABCB4, UFM1, WEE1, SIN3A, POMK, CDC25C, SLIT1, NOP56, SRSF2, CAV2, CLEC11A, RAB7A, TBC1D7, ENDOG, MGAT2, SCLY, AP4B1, PLS1, SNRPA, RILPL1, OTULIN, DUS2, TM9SF3, GDPGP1, RTF1, HMGB1, ACADSB, CTNNBL1, SMOC1, STIL, SEMA3B, GTF3C2, GPX4, ENDOD1, FBXL6, ZBTB7A, VIM, RNF167, EIF2B1, PNISR, MSL1, RHEB, ASCC3, TSPYL5, EIF2B4, ALG3, HOMER1, LLGL1, LGALS1, ARIH1, RAB2B, GSDMD, SH3BP4, CRBN, ACADVL, PHACTR4, QPCT, ROCK2, ABCC1, KPNA1, RAP2B, F8A1, EEF1B2, RANBP3, POLD2, PLK1, DEK, POP5, MFN1, ILF3, OSBP, FRMD6, TPP2, UBE2Z, TIMM9, CTSL, CHEK2, PPIL1, MAGOH, AS3MT, COG5, XPO5, RASA3, ANXA2, CENPF, MRPL37, CCT7, ANLN, COG1, EYA3, DDX1, KATNB1, EIF2S1, HMGB3, NDUFS3, MTG1, STX16, MCM2, RRP9, MTRR, TBC1D2, DCTN3, PLEC, PDCD10, SIX2, MIS12, ETHE1, NDUFS1, LAMC3, CENPM, XRCC1, NDUFS4, POLA1, TAPBP, INPP1, DERL1, ZBTB11, PRAF2, PRCC, POT1, ASB6, PRMT3, SSR4, ACSF3, WDR81, CCNE1, DNTTIP1, CWC22, PUS10, EHD4, POLE3, APP, NAV1, CEP192, OGT, NOP58, FRA10AC1, NDUFS6, PNKP, EEF1D, FBXL12, HACL1, SCYL3, LSM7, SCYL2, P4HTM, FKBP2, EIF3L, RP2, NUP188, HSPA4, SH3GLB2, CTNND1, SGO2, CAPZB, PPP1R35, DOCK1, PTAR1, CSK, GSS, CDC20, CAPN1, DDI1, NUDT19, ANXA5, TDP1, NPC2, CCT8, TAF7, FBN1, SACS, GAMT, MRPS31, CSNK1E, WAS, PUM3, POLD3, NDUFC2, PPP4R2, CNBP, SMARCAD1, LTA4H, CTSD, EIF3C, OSMR, SLIT2, NDUFS5, SAP30, LAMTOR1, SEPTIN10, SMG1, MPHOSPH10, CCT6A, MTHFD1, TSLIG3B, EIF3J, PRKCI, DNAJC17, ACAD9, KLHL26, YTHDC2, TRRAP, CUL2, PEX16, VHL, TIMM10, TTLL11, ZYX, PSMA7, L3HYPDH, DNAJC15, ORC1, GSK3B, ZFR, BNIP3, RAB6B, RAB6A, MBNL1, LAMB2, ARF6, EPHX1, NEK3, POLE, PLOD3, BUB3, AKAP8, JAK1, RNPEP, DNAJA2, DHRS7, PGM3, ABR, NUP85, MED22, PFDN1, LOX, CHD6, IFT81, MIF, UQCC2, CPT2, AKR7A2, MDC1, MRPL58, DPM3, TMSB10, DNAJB4, RHOA, GIT2, GLE1, NSRP1, RAI1, FADS2, TAX1BP1, PPP4R1, PCM1, TOP2A, CBR3, HAUS8, PTP4A2, MTX1, HBS1L, NDUFA13, RIC1, ALG5, HSD17B7, GNE, EDEM3, RRM2, CYP51A1, RAD50, LTV1, NAGA, PLCG1, RIOK1, PRP4K, PIGU, PSMA3, CENPP, LIG1, GBF1, NDUFA12, MIPEP, LZTFL1, PRC1, POLE4, DNAJC2, KIF23, CDC73, CD47, PTCD3, SAP130, EIF3I, MRPL41, AP2B1, KBTBD2, EDC4, ABCF1, ADPGK, SETD3, CKAP2, LSM8, MTPAP, CTNNB1, XPOT, SSU72, NLN, COMT, AURKA, EIF5B, KIF22, NOA1, UTP6, RAB18, FTL, EOGT, MPG, BLOC1S6, FKBP3, RBM27, MED24, EIF1AD, S100A8, MRPS33, LDLR, HNRNPL, ZBTB2, CLIC4, IGF2BP2, PXN, YLPM1, SMPD2, MED1, CHMP2B, CHD1, NOP9, NDUFB4, UBE2V1, RAB5B, HERC4, DCP1A, COPE, PPP1R18, FLAD1, MAGT1, DYRK1A, ADPRS, RAF1, XYLT2, TTF1, HDDC3, PAK1, RABL3, BRAF, SDF4, NANP, CENPL, NFIX, MAK16, CCNB1, MRPL50, MRPL38, PAF1, ARL2, SP100, CUL5, CHAF1B, LIN7A, TSC2, FKBP1A, TTI1, LGALS3BP, TDP2, DNAJC19, RFXANK, ELOC, EIF4EBP2, SRSF9, POLE2, PRDX1, RBM14, RABGGTA, PARG, SRP14, SMG8, AIMP2, ACOT13, DNAJA3, SMC1A, WFS1, DNAJB11, GRB10, ERCC1, RDH13, FASN, KGD4, KHDRBS1, PRDX5, TRIP12, RPP38, AGK, STX6, EIF3F, ABHD10, CANT1, ACAD8, RHOG, TTC19, HIF1AN, NFYB, IFT74, GGCT, SOD2, ARHGEF11, TMEM70, CCDC12, MED15, SLC38A10, ANXA6, ERAP1, SRCAP, NOSIP, EDC3, CETN2, NRDC, RANBP1, APOA1, ESS2, UBR2, HECTD1, VAMP3, WDR59, ELL, EP400, NAF1, MAP7D1, HIP1, NOTCH1, GANAB, ACTA1, NDUFV2, PHF5A, MED18, PEX13, PRMT1, PSMB7, RCL1, ACOT9, WASHC1, HMGA2, NDUFS2, PCIF1, CENPE, KATNA1, PRDX6, IMP3, DHX57, PAN2, TUBG1, SPG21, BID, P4HA1, FAF1, HABP4, PPIG, MSH3, DHX16, VPS4A, CRABP2, SNRPB2, KTN1, CEP170, THOC6, NSA2, DHX29, RFC1, PDE12, ARFRP1, METTL16, BAX, SRP72, LPGAT1, F13A1, DEGS1, CASP2, SIGMAR1, NEDD1, LARP4, TMEM33, UTP15, ARNT, CDCA8, NDRG1, MYO10, PHRF1, HNRNPC, APOE, GPATCH1, CENPH, PANX1, ACOT7, STAG3, PSMA5, APEX1, AGL, TBC1D5, TRAPPC12, LYPLA1, PREP, NDUFB10, AK3, CPD, ELOB, TYW5, DOK1, MAP7D3, RRP12, NCS1, SERPINE2, PIN1, IQGAP1, CNTNAP1, GRB2, ARL5B, H2BC21, RPF2, PSMB4, PRKDC, DDX50, COG8, SRP68, VPS45, KRR1, HAUS3, FXN, STAU1, HECTD3, DHRS7B, EIF3M, DNAJC8, PTMA, SMG9, NNT, NFKBIE, ANKFY1, ZFYVE1, RTN4, SEPSECS, SPAG1, ITGB5, PPIE, POLA2, MINPP1, PRORP, USP28, OTUD4, STX5, ECSIT, RAP1B, RAD54B, DST, ARPC3, MTMR9, ELOVL1, PIGS, YIF1A, NUDT9, ATG5, AKAP3, RAB5C, CAST, NDUFA8, PPP1R9B, SV2A, MOGS, SFRP1, TFIP11, TRIM4, MCFD2, PTDSS2, NLRX1, ETFDH, SRSF10, BAG3, ANXA1, ERAP2, WASF2, UFSP2, NAMPT, CTSB, AQR, PPP1R11, CHD2, RICTOR, MAU2, ZWILCH, CAPN2, SYNC, ARL1, EWSR1, SGTA, EFTUD2, NUMBL, CASK, ALG6, TOMM22, B4GAT1, ITFG1, RABGEF1, ACAD11, BLVRB, GYS1, VDAC2, SSRP1, STRBP, ARF5, LHPP, XPC, RAP1A, AP1G1, DCXR, SRSF3, SEC13, ZNF592, RNASEH2C, ARMC1, INTS1, THRAP3, GOT2, CAND1, URB1, SERBP1, COX6B1, RAB21, RAMAC, SHPK, COX6C, SCOC, MSH6, DDX39A, NEK7, FNBP1, GNB4, MNAT1, UTP11, MRPS22, PARK7, SRP9, FTH1, ARF1, NDUFA11, EIF5A, RBM4, PET100, DNASE2, PASK, CSPG4, FZD2, PRPF38A, FGF2, SRR, CDK5RAP2, GEMIN4, CCNH, TRADD, SLU7, RAB34, NDEL1, ECI2, TM9SF1, VPS26A, SRP19, FBXO45, COX6A1, NUP133, MAP9, DPY30, NDUFA2, KIF15, SNRPC, ACP2, ARHGEF28, AGPAT5, RABEP1, PSMD5, TMED3, STX7, DHX9, EZH2, CCT5, NF1, PMF1, PDK1, PCBP1, MED23, SMU1, COQ9, ATG16L1, EHHADH, KIF14, PTGES2, MBD3, PRCP, CCS, TP53I3, CHERP, MGRN1, LAMTOR2, SNRPA1, CWC15, TNNI3K, PKD1, GC, MYO6, MT-CO1, VPS53, DOHH, GSN, VPS52, EIF3K, KLHL7, MEMO1, NDUFB6, GINS3, COLEC12, RB1, GTF3C1, NPM1, SUGP2, CHEK1, NRBF2, UFD1, DNMBP, KCNMA1, PSMB6, UBR7, ITGA11, MRM3, MICAL1, DAG1, PDE6A, PARP9, QTRT2, OPA1, PLA2G15, DHRS4, MRPL48, PINX1, SLC38A9, TIMM8A, CAMK1, USP47, APOL1, TRIM26, BRAP, SAG, M6PR, CDC37, RNF20, RHOC, FAP, VPS35, COQ5, KIN, CHTF8, PAICS, EPRS1, RAB27A, REL, MED25, PMVK, JUNB, PIAS4, TOLLIP, ARL3, TOMM34, SEC62, TMOD1, BIN3, LSM1, LMNB1, BRD3, TOMM7, TOMM6, COG7, LIPA, RIF1, MOV10, ATE1, CEP85, RNF121, RAB23, SUZ12, GSTK1, NASP, LGALS3, PHB2, PPP4C, ARID2, ATP2A2, ARHGEF17, CLNS1A, UBTF, HGFAC, RPP40, TREX1, DCTN2, URM1, B3GAT3, OLA1, PRKCSH, DHCR7, TPM4, DNAJB1, DDX60, MT-ND2, EIF4ENIF1, NPM3, NEURL4, SCRIB, TRIM47, LAMC1, CDKAL1, MCM3, ANXA4, DCUN1D3, MCAT, VDAC1, CGNL1, PFDN4, PPL, CANX, MBD4, SGCD, SNX4, FUT8, ILK, VPS28, MYLK, BICD1, HMGXB4, TIMM21, MED4, CASP4, TAGLN, MAPK8, MAPKAPK2, GUF1, FANCD2, PKN1, TBC1D15, NFYC, ABHD11, PPP6C, LRSAM1, CMC1, PKP2, CHCHD6, FEM1B, TRIM65, PEX11B, INTS3, SNX17, SPR, ADGRL2, DNAJA1, TIMM50, TIMM17A, COX7C, MRPL40, EPS8, SMPD4, QKI, SLC4A7, IRS2, HAUS6, ZC3H18, RPH3A, RRAS, APC, DNAJC25, SHC1, NDUFA5, KRI1, DNAJB12, TAF2, CD59, EIF4B, MRPS25, CLIC1, DNAI7, HMGN2, TRPM4, ALKBH5, JUND, MDH1, SRC, AKAP1, SNIP1, SEC61A1, GNS, EIF4E, PAPSS1, FHL2, C1QBP, HMGA1, SCYL1, PNPLA8, VKORC1, ST13, ARPC2, ERO1A, DECR1, PLOD1, PGM2L1, UBE3C, MTHFS, GIT1, WDR83, NIT2, FTO, DHRS12, EIF2S2, DCK, ERP29, DDT, TRAPPC11, MVP, RAB5A, AP4S1, DDA1, ALG9, PHPT1, PSMB2, AGFG1, HTATIP2, RETSAT, CORO1A, MPDU1, STOM, RELA, ABCF2, AP4E1, HDAC9, TAF4, ERGIC1, RNGTT, FADS1, GOLGA2, RPAP1, RABEP2, CYP1B1, SNX15, NOB1, DBR1, INTS12, TSHR, HMGN1, CSNK2B, IGF2BP1, PSMD10, SLK, AGXT, TIMM13, FBXO6, UBR1, PSMF1, ABCB10, RRS1, RELB, POP1, TPM2, EZR, ECE1, DGAT1, PHB1, ATG7, SYMPK, HNRNPA0, NEDD4L, NMNAT1, EPS15, MALT1, MFGE8, HSD17B4, CWC27, RPP25, TWNK, TIMELESS, AFAP1, EML4, LACTB, PLIN3, EEA1, APC2, SMAD4, ZFYVE27, CENPC, PAK2, PFKFB2, RAB30, VPS16, CLIC6, CADPS, RAC1, LMNA, SERPINB7, MTMR14, INTS10, CALD1, RBM15, ECI1, SETD7, DDX28, JAK2, CCT2, CYP46A1, TMA16, DLG1, AAAS, PPP1R10, CIRBP, ILKAP, JMJD1C, MKI67, VCL, ARGLU1, TGM2, RAB8B, LCMT1, SENP3, MECP2, LIG3, JAM3, SYNE2, NAA38, HAUS5, PTPN23, TFG
Column: ijbsv18p2882s3.xls-Differentially_expressed_genes-KO_Name
Caption: Supplementary table 2  Click here for additional data file

Genes (311): ZBED8, HOPX, DOK3, P2RY11, CAMK2B, LINGO1, MAFF, EPG5, SLC35E4, IRAK2, SCG2, SPRY2, MAT2A, RAB3IP, TRABD2A, HTR1D, MOSPD2, PIM1, AURKA, MC1R, PTP4A3, CEACAM19, NIPSNAP3A, RBM24, AGER, NOL4L, ZCCHC7, CHPF2, HHIP, ZDHHC16, IGF2, SLC29A2, RNF150, DLL1, ADGRL3, SLC43A3, MEGF6, FRS3, CD200, IFNAR2-IL10RB, BMPER, HEY2, NUTM2D, NYAP1, HOXB5, TRIB1, ZNF449, MXD1, TUBB4A, FBXO36, ZIK1, HK2, H2BC21, SINHCAF, NR1D2, MASP2, HMBOX1, CEBPD, TMEM187, SOX15, PRR22, MAST4, STARD4, SPICE1, ZDHHC11, MITF, ITGB3, PRELID3A, CASTOR1, PDE4D, TANC1, KLF9, PHKG1, FBXO32, SULT1A4, TCF4, LYSMD4, FIBCD1, MOCS1, AKAP12, RBM12, BRICD5, TRAF5, SLC43A1, HINT3, IGFBPL1, NCOA7, TRPV1, ITGA3, CARF, GBP4, FOXE1, CCNB1IP1, ENTREP2, MROH6, CFAP44, MRPL30, RGPD1, NPTX1, ZNF581, UBALD2, GPRIN2, PRPF40B, PDE7B, ZNF761, ZNF107, PELI2, KRT16, ZNF853, ACVR1, C3orf62, CEBPB, DRAXIN, IL32, GPCPD1, NR4A1, EMC6, TUBB3, CPA4, NTSR1, FAM53B, CACNB4, CSTF3, WFIKKN1, ZNF629, CXCL16, FOXP1, NKD2, PAWR, NKX2-5, SCARA3, MEST, AGAP2, CHST14, GABARAPL1, TRAF1, FAM169A, COL17A1, NEK10, KRT86, ATF5, RAPH1, TUBE1, ZBED6, WWP2, ERO1B, DHRS2, PDK1, OSR1, RASGRP1, UBAP1L, STAT5A, CHRNA10, CHMP1B, TINAGL1, GPR39, NUAK2, DLG4, LBHD1, ZSCAN5A, CREBRF, RHBDL1, NR4A3, ZACN, SCO2, NPAS1, CCNG2, KLHL24, DACT1, PLSCR4, PPP1R3B, RND3, PTCH1, MICU3, ZNF579, SAMD8, TUBA1C, IRS2, LOXL4, ADM5, ZNF395, ZNF544, LIF, MTUS1, COLEC12, COL26A1, LAT, NDRG4, DLC1, CCN1, FLVCR2, ZNF551, PSD4, SULT1A3, TAF1A, YPEL2, ZNF616, ARHGAP32, TUBB4B, ZFAND1, SH3TC2, SIK1, ZNF48, MYEOV, STC1, CLEC18A, OLFM1, MMAA, ROBO4, SQOR, CD274, MYH3, PTPRE, ARHGAP42, CYP1B1, NPR3, GAB2, CCN2, KRT14, OGFR, WWC3, MAFK, NFKBIL1, EHD1, IL6, BDNF, G0S2, ECM1, TUBA4A, SNAPC3, ZNF628, DDI2, SLC2A3, TMEM265, ITIH5, KLHDC3, NR4A2, FBLIM1, IRF5, HYAL3, ANKRD36, RHOB, DOCK3, LPIN3, KCNAB3, GPR137B, INAVA, FASTKD5, LOC102724428, EML2, ADGRB2, ARHGEF40, CCN3, QRICH2, LPCAT1, FOXK1, LRRC75B, RPS6KA5, NKAIN4, SEMA7A, CHTF8, CERS6, RNF144B, ZC3H6, SLC35G2, INTU, OSGIN1, CPXM1, AZIN2, SPDYE2, FAM229A, TRIM9, GON7, RBM14, S100A2, CLIP2, HPSE, KDM7A, FBXL20, COL7A1, SPOCK2, SYNPO2, HMGA2, ZNF559, OPRL1, FGF14, ANKRD18B, CORO1A, NOTCH2NLA, TIAM2, FAR2, ZNF385A, SLC2A1, POC1B-GALNT4, TGFB1I1, MTERF2, DDIT3, GBX2, ITPRIP, FAM222A, JAG1, NGFR, NRP2, ADAMTSL4, AOC2, RNF169, ISLR, SFPQ, H4C15, TRAF3IP2, PODXL
Column: ijbsv18p2882s2.xls-Differentially_expressed_genes-Gene_id
Caption: Supplementary table 1  Click here for additional data file

Genes (310): FOXP1, CHMP1B, CAMK2B, CARF, NKX2-5, NOTCH2NLA, QRICH2, BRICD5, ZCCHC7, TRAF1, SPICE1, SPDYE2, TGFB1I1, ZACN, WWP2, SFPQ, RPS6KA5, ZC3H6, ARHGAP32, PAWR, PRELID3A, PTP4A3, NPR3, TCF4, NPTX1, STC1, SEMA7A, CPXM1, ZSCAN5A, UBALD2, PRPF40B, ZBED6, MASP2, FGF14, MEST, PDE4D, SLC2A3, ZNF628, ITIH5, OSGIN1, HOXB5, DOCK3, CORO1A, IL6, YPEL2, CSTF3, FIBCD1, ZNF551, PODXL, COLEC12, NKAIN4, ZNF853, HK2, RAB3IP, NDRG4, HTR1D, INTU, CCNB1IP1, CEBPB, PDE7B, COL7A1, IRS2, P2RY11, HOPX, PIM1, GBP4, FBXL20, ATF5, IRAK2, CCN3, SLC29A2, INAVA, TAF1A, SOX15, H4C15, MICU3, TMEM187, MOSPD2, SLC35E4, MYH3, CHTF8, RHBDL1, GPR39, TUBE1, TRAF3IP2, HPSE, ZNF616, ECM1, ADGRB2, KDM7A, LINGO1, GAB2, MAT2A, ARHGEF40, ZNF48, FRS3, ADAMTSL4, SCG2, TRAF5, ITGA3, OPRL1, HMBOX1, CEBPD, LOXL4, SAMD8, NOL4L, ISLR, MMAA, AZIN2, ZNF395, TRIB1, AOC2, NR1D2, MTUS1, ZNF544, RBM14, FLVCR2, CLIP2, G0S2, BDNF, DRAXIN, TUBB3, ADM5, NRP2, PLSCR4, IRF5, ANKRD18B, CD200, MOCS1, CHRNA10, ZNF579, COL17A1, CPA4, DLG4, LAT, ACVR1, TINAGL1, C3orf62, CFAP44, PSD4, ERO1B, LPIN3, NR4A3, SINHCAF, TIAM2, ENTREP2, FAM222A, CACNB4, ZDHHC16, LYSMD4, AURKA, NFKBIL1, S100A2, CCNG2, CASTOR1, ROBO4, CERS6, DDIT3, DDI2, KRT16, SPRY2, NUTM2D, MITF, HEY2, RBM24, NR4A2, MEGF6, JAG1, ZNF449, MXD1, LIF, AGER, DLC1, TRABD2A, RGPD1, SCARA3, FBLIM1, ZBED8, ZNF629, SLC43A1, ZNF559, ITGB3, OSR1, ZIK1, ZDHHC11, SNAPC3, FAM169A, ZNF107, SLC35G2, RBM12, GPR137B, CXCL16, TANC1, KLHDC3, HYAL3, IL32, ZNF581, DHRS2, ZNF761, KLHL24, HMGA2, H2BC21, GPRIN2, H2AC19, MROH6, MRPL30, DACT1, KCNAB3, FBXO36, FASTKD5, MAFF, RASGRP1, CREBRF, PTCH1, ADGRL3, SCO2, KRT14, CEACAM19, OGFR, SLC2A1, IGF2, UBAP1L, SH3TC2, POC1B-GALNT4, CD274, ITPRIP, TRPV1, EPG5, HHIP, NCOA7, PTPRE, PDK1, RAPH1, SPOCK2, CCN2, IGFBPL1, MC1R, FBXO32, TUBA1C, NUAK2, TUBA4A, STAT5A, NIPSNAP3A, LBHD1, TUBB4B, ZFAND1, HINT3, SIK1, EHD1, FOXK1, MAFK, CHPF2, BMPER, AKAP12, NGFR, WWC3, SULT1A3, FAM229A, EMC6, GPCPD1, COL26A1, SLC43A3, GBX2, DLL1, CLEC18A, FAR2, PRR22, NR4A1, KLF9, CYP1B1, NYAP1, NPAS1, GON7, KRT86, NKD2, ARHGAP42, TRIM9, SYNPO2, PELI2, LPCAT1, ANKRD36, PHKG1, LRRC75B, TMEM265, EML2, CCN1, NTSR1, SQOR, CHST14, FAM53B, MYEOV, RNF150, PPP1R3B, FOXE1, GABARAPL1, MAST4, RNF144B, NEK10, RNF169, DOK3, RHOB, SULT1A4, TUBB4A, AGAP2, ZNF385A, OLFM1, WFIKKN1, MTERF2, RND3, STARD4
Column: ijbsv18p2882s2.xls-Differentially_expressed_genes-Gene_name
Caption: Supplementary table 1  Click here for additional data file

Paper: PMC9066098
